Paper: PMC7442117
Gene lists read by software from the paper's tables and supplementary files (Rummagene). Names were converted to human gene symbols, whatever the organism studied; row order is not kept.

Column: v1.xml-Table_2-Abbreviation
Genes (20): BDNF CCR5 CREB1 EPO FGF2 GAP43 GDF10 LIF MAG MCTS1 MOBP NGF NMNAT1 PDE4A PDE5A RTN4R STAT3 TGFB1 TLR4 VEGFA
